Source: Rummagene, which extracts columns of genes from supplementary tables. Genes are given as human symbols even where the study used another organism, and not in the table's order.

Genes (41): IGF1R, STAT1, TCF7, IL22RA2, CTSW, STAT2, CD209, PRAME, CYFIP2, IL4, TXK, HLA-C, CTAGE1, C4BPA, EBI3, HLA-DRA, PECAM1, CXCL14, TREM2, KIR3DL3, CD74, CCR6, CD244, CTSS, BST2, CLEC6A, CXCL11, CHIT1, CD70, BCL2, PAX5, SLAMF6, GAGE1, ABCB1, HLA-DRB3, LTK, SYCP1, C1R, CTCFL, S100A7, FCGR1A
Column: KONI_A_2465015_SM5418.xlsx-Signature_1-Feature; KONI_A_2465015_SM5416.xlsx-Supplementary_Table_8A-Unnamed_0; KONI_A_2465015_SM5408.xlsx-DEGs-gene

Genes (59): CXCL14, KLRC2, ITGA2, CCL20, CYFIP2, S100A7, XCL2, SH2D1A, FCGR1A, HLA-DRB3, SIGLEC1, MAF, HLA-DPA1, C1R, CTCFL, TPTE, IL22RA2, IL4, LILRA4, CLEC6A, LTK, TAP1, CKLF, HLA-DPB1, C4BPA, C3, CXCL10, HLA-DRA, CTSS, SYCP1, IFNA7, MAGEA3, IL1RAPL2, DUSP6, TCF7, CX3CR1, CCR6, EBI3, TREM2, CTSW, HLA-C, BCL2, C1QB, IFIT1, CD244, TNFSF15, PRAME, CXCL11, CD74, CTAGE1, CCL5, BST2, STAT2, STAT1, CCL18, MX1, IL36R, TNFRSF1A, STAT4
Column: KONI_A_2465015_SM5418.xlsx-Signature_2-Feature; KONI_A_2465015_SM5416.xlsx-Supplementary_Table_8B-gene

Paper: PMC11853554
